Paper: PMC9523919
Gene lists read by software from the paper's tables and supplementary files (Rummagene). Names were converted to human gene symbols, whatever the organism studied; row order is not kept.

Column: 12967_2022_3651_MOESM2_ESM.xlsx-CRs_genetic_interaction-partner
Caption: interaction in cancer cells with specific drugs treatment (Fig. 1B; Additional file 1: Table S**2**)  Additional file 2: Table S3. CRs genetic interactions related to drug response in cancers
Genes (601): SLC7A8 NF2 GHSR ARID5B SETDB1 CATSPERB DEGS2 GPR139 BRI3BP SMARCA1 PDE3A KHDRBS1 NIPBL DNMT1 ATF7IP2 SPHKAP CDK11B PRDM1 SF3B3 ZMYM1 ENTPD1 EYS BAZ1B EVI2B ZNF43 CIT UBN1 CECR2 ASXL3 TRPV5 CHD5 EPC2 CSTF2T SAMD9 PHF3 PRDM16 DNAH7 GPR84 ZP4 MAP4K2 ABRAXAS2 IGFBP5 MYO5C PABPC5 BAZ2A TRAF2 C1R FAT3 USP10 ROBO2 MASTL EP300 BTBD8 PCDH11X RIOX2 SMYD5 BRD7 PYGL INO80D ATAD2 MYBBP1A ISM1 NOC2L PYGO2 MIER1 BCL11A CUL5 DCTN1 MYOZ2 KDM8 NCOA6 SYNPO2 UBR5 KMT2D SGCZ EEF1A1 RTBDN ZEB2 TNRC18 KRT6B ITIH2 BABAM2 ELP2 THAP10 JARID2 P2RX4 STIM2 CHUK CTBP2 NEK9 RHOT2 CHD3 SLC16A7 KCTD8 AURKA ATM ACTA1 SOS1 TOP2A FAM111A ELP1 TET3 UBR1 S1PR2 SUPT5H ANKHD1 ZNF112 CERKL KRTAP21-1 ZMYND8 ZNF493 ENPP1 SPEN TDRD12 TP53 RASAL1 CYP24A1 MLLT10 PCDHGA5 DNTT GABRG3 SSTR4 CLSTN2 SLIT1 PCDHA1 BOLA1 MCTP1 ZBTB38 SIRT1 HACD4 DAPK3 CHD1 NRG2 H2BC14 BRCC3 ISM2 RD3 SVOPL SF3B1 TDRD6 TTC3 ARID1A SENP3 TRIM41 TTLL5 FGF9 TRMT1L CDH6 SLC10A2 TBKBP1 ASAP1 TSBP1 MAP3K7 NT5C HGF PALB2 DISC1 CUL4A PRKAG2 TUBGCP6 MUC5B PHF20L1 PRG4 ACTL6A SHPRH ANKRD36 PRKCD ARID2 CHD7 PCDH15 NSD1 KAT7 TRRAP PRKCA ZHX2 BIRC3 PCDH19 PLA2G4A LRP2 BRF1 SRP54 NSD3 TPO ERBB4 HLA-DQA2 PHF12 ZRANB3 SLC5A7 NLRP2 TRAF6 NAV1 DSPP TGM1 NSD2 CSGALNACT2 ANGPTL1 RIC3 TDRD5 TERF1 FBRS PLEKHF1 NCOA1 MBD5 RNF20 IFT81 SLCO5A1 RAF1 ZFAT CCAR2 DDX21 TBC1D1 PSIP1 IGSF1 GSE1 ASXL1 SORCS1 MYO18B KDM5C ZNF395 RESF1 RIPOR2 NPHS1 CILP ZNF532 GDI2 TAF7 CHD9 TBC1D25 CEACAM18 GFRA1 TNP2 NOS1 GEMIN8 SYNE2 ATP2C1 GBGT1 MUC4 BRWD1 MOB1B DOHH CDC14B PTPRA BAG6 DDX24 TEX9 ZBTB7C TASOR2 NOP14 ZNF513 PRR12 SPEM2 SPAG17 NAT10 ERG WDTC1 ACIN1 PIK3C2B UBR2 DHX40 ZNF679 KDM4E PRR14 ELMO3 PRDM14 NCOR1 ADNP CARM1 TP53BP1 FAM194C OR52A5 TRIM42 TOP2B PDE8A B4GALNT3 TRUB1 TOPAZ1 IGSF3 BRD8 CREBBP MEN1 SENP7 SMARCC2 CDH26 SMC1A SMARCA4 CFAP52 PHGDH TRMO ASPSCR1 TRIM33 PRKAB1 SLC8A1 YEATS2 BACH2 ENAM CAMKMT UNC5C ZNF227 CDK4 RB1 SETBP1 SLF2 MBD2 TMEM245 CHN2 ABCB5 MECOM PCGF6 RAG1 MAPK8IP3 RP1 FLAD1 CFB DNM2 PHF19 NWD1 BCL10 DIDO1 KRT85 CUX2 DNTTIP2 KNDC1 PACSIN3 KMT2E PCDHGA10 PDS5B ERCC6 FRY KRTAP10-1 PBRM1 TNRC6B UBAP2 GBX1 PHF2 MAP2K3 TEX15 ARHGAP28 ACKR3 LBR HP1BP3 DYNC2LI1 HAP1 SNTB1 HHIPL1 EXD2 NCOA3 ATP6V0A4 ABCA10 ZNF624 GSN ARHGEF33 HCFC1 UNK ZBTB12 HIC2 MSL1 BTAF1 OXCT1 PMS2 SETD1B CNN2 SLC9B1 USP7 OPTN FBXL16 FNDC1 ZNF454 NUAK2 AR CNTN6 CHD4 TICRR TEX10 PTCH1 PAXIP1 MMAA UGT1A9 SERPINA4 HGD TAF5 KDM4C ARID1B CXXC1 F10 CEBPZ ZMYM2 DMXL1 BRINP1 HDAC7 CSNK2A1 CLCN4 ERN1 ZDHHC23 EPRS1 BAZ2B DEK ATP1A3 PCM1 HEPACAM2 PVR F7 FAM131A UNC13B SULT1A1 TLE1 BRWD3 TGFBR1 ABCA13 SNAP47 MIS18BP1 CAND1 PLCH1 ATR TOX4 SLC16A14 CHAF1A GABRG2 SDK2 SMCHD1 ATF7IP ZNF106 LAMB2 BPTF TLE4 PRDM7 KCNN3 PHRF1 ETNK1 C8orf48 ING3 GABRG1 TNKS PELP1 EYA4 COLQ OR2W3 DPF1 XPO4 BBX SYNCRIP DZIP3 AFDN SETD5 RRBP1 SATB2 CD2AP GPRIN3 BCORL1 MED13 MGA ATXN7 ESRRB AHCTF1 CTCF YDJC KDM2B CUL2 PPP1R26 PRDM2 USP15 TOR1B RELCH MSH2 ZSWIM3 EXOC6B ZNF217 OPN3 PCDHGB4 ZFHX3 NUP188 FSD1L SIK3 ZKSCAN3 GOLIM4 ABCA6 TDRKH KIAA0586 MAP4 TMEM182 BRPF1 CHD8 ZNF516 MSH6 ZNF711 C17orf75 EP400 SCMH1 OAS3 PDS5A CRACD MYG1 KLHL12 SND1 EXOSC4 TLK2 FLNA SLF1 ADARB1 PHIP IREB2 MMP15 ST8SIA3 HR SLC14A1 TMPO KANSL2 KMT2A LCMT2 NCOR2 BRD4 PLAGL1 PIK3CA ASH1L ZFP64 USP11 TUBB1 ASPM CASD1 TOGARAM2 NAPG RAPGEF3 TTF2 CAPS2 TOX CRTAC1 SOCS3 SLC35B4 RASGEF1A LGR6 RPSA2 IRS1 MAP2 CNTNAP5 VEZF1 KIAA1549L GFI1 FXR2 MYO1C PAOX PBXIP1 NAA25 MTA2 HHATL ARID4B CHD2 ABCC2 RAPGEF2 SAP130 CIC KCNK13 DDB2 JAK2 OR5T1 PPM1G PRKAA1 KLHL17 NEDD4L TIE1 EMSY SLC2A4 MARK1 CNTN2 ZNF791 SORBS2 COL20A1 ZCCHC17 ZNF208 AIRE PRDM15 DENND4A KDM5A FXR1 BRCA2 LHFPL4 OGT EHMT1 SCAF1 AEBP2 PKN1 KAT14 GDPD4 SFMBT1 UTRN EZH2 IL20RA ADGRA3 MAP3K19 MYOT SYT6 EPS15L1 SETD6 HDAC1 PTPRD BUB1 PADI3 SLC25A33 TAF1L NLRC5 DRD1 KANSL3 ABCG4

Column: 12967_2022_3651_MOESM2_ESM.xlsx-CRs_genetic_interaction-target
Caption: interaction in cancer cells with specific drugs treatment (Fig. 1B; Additional file 1: Table S**2**)  Additional file 2: Table S3. CRs genetic interactions related to drug response in cancers
Genes (182): SRMS CDK1 ZHX2 TNKS FLT3 PSMA3 CYP19A1 CYP3A5 FNTA PSMB8 LCK CDK2 GPER1 FLT4 MET KIT SRC CYP2C8 JUN RET CES1 SLC22A11 PRKCI SLC22A1 INSR AKT1 CYP2B6 MAPK8 CYP2D6 ABCC2 IGF1R DHFR PARP1 PRKCE PIK3CA TOP1 TUBB1 EHMT1 CDK5 FNTB EHMT2 CDA TUBB4A ABCB1 TUBB8 LIG1 HDAC1 HDAC3 BRAF JAK2 CRABP1 ABCC3 PIK3CB TUBB4B PSMB11 PDGFRB ATP7A GSTP1 ERBB4 CMPK1 CYP2C9 POLD1 CHEK1 AKT2 MDM2 SOD1 TUBB6 BCR HCK TUBB2B RRM2 GSK3B BCL2L2 PSMB10 MAP4 MAP2K2 DCTD ADA SLC29A1 PRKCB RXRA PARP3 PRKCQ MAP2K1 EGFR NR1I2 SLC29A2 ABCG2 MAP3K2 TUBA3D SLCO1B1 ABL2 SLC19A1 FLT1 BCL2 TUBA1A MCL1 HDAC2 ERBB2 ORM1 NDUFS2 TUBB2A ALB TUBA4A SLCO1B3 PSMB7 TOP2A TUBB PSMB6 TUBA1C BCL2L1 AAMP TUBA3C PRKCH ABCC6 RRM1 HDAC10 RAF1 NFKB1 SLC22A8 HDAC8 FYN NOS1 HDAC9 NAE1 SLC28A1 PIK3R2 MTOR RALBP1 ABCB11 FGR PSMB5 NT5E CYP3A4 CSF1R CAMK2G CCND1 HDAC6 PSMA4 RPS6KA3 TUBE1 FGFR1 CRBN HDAC5 YES1 HDAC4 HDAC11 POLA1 PRKCD TYMS ABCC10 CDK4 SLC22A2 ACVR1 CHEK2 RXRG PIK3R1 CDK6 NEK11 UGT1A1 PRKCA ABL1 GSK3A PSMA2 CYP1A2 PIK3CG ABCC1 POLE AURKB KDR PSMA7 BCHE MAP2 BTK TUBA1B SLC31A1 MPO HDAC7 SH2B3 PARP2 DCK AURKA
